Paper: PMC6308131
Gene lists read by software from the paper's tables and supplementary files (Rummagene). Names were converted to human gene symbols, whatever the organism studied; row order is not kept.

Column: Table_1.xlsx-S2_Gene_expression-Multi_group_comparison_by_subpopulations
Caption: IRF1, intracellular signaling molecules (Rictor), Fas ligand, and the IL-2 receptor (Figure 1A; Table **S2**)  Click here for additional data file
Genes (88): ABCA1 ACACA ACACB ACADS ACLY AKT1 AQP9 ARG1 ARNT ATF1 B3GAT1 BAG3 BAG6 BATF BAX BCL10 BCL6 BECN1 CASP8 CD27 CD5 CDC42 CDCA4 CDKN1A CDKN1B CPT1A CTLA4 DGAT1 DLAT DUSP4 DUSP5 DUSP6 ECHS1 EOMES FAS FASLG FASN FOXO1 FOXO3 FOXP1 G6PD GLS2 GLUL GPAM GPI HIF1A HK2 HMGCR ID2 IDH3A IDH3B IDO1 IDO2 IL15RA IL2RA IL2RB IL2RG IL6R IRF1 IRF4 KLRG1 LAG3 LAMP1 LDHA MAPK3 MDH2 MKI67 MTOR MX1 MYC NFATC1 PGAM2 PKM PPARGC1A PRDM1 PRKAA1 RICTOR RPS6KB1 SLC16A3 SLC2A1 SREBF1 SREBF2 STAT3 STAT4 TBX21 TKT TPI1 VHL
